Paper: PMC6876840
Gene lists read by software from the paper's tables and supplementary files (Rummagene). Names were converted to human gene symbols, whatever the organism studied; row order is not kept.

Column: pone.0214346.s002.xlsx-Sheet8-Unnamed_5
Caption: genes (n = 13), microRNAs (n = 3) and non-coding RNAs (n = 3) (**S2 Table**)  Genes located in the candidate genomic regions identified for milk yield in Chios sheep.(XLSX)  Click here for additional data file
Genes (13): CNTN4 CNTN6 DNAJA1 FBXO4 GHR GPATCH2 LYPLAL1 NUP35 OXCT1 PLCXD3 RRP15 SPATA17 TGFB2
